Gene lists read by software from the paper's tables and supplementary files (Rummagene). Names were converted to human gene symbols, whatever the organism studied; row order is not kept.

Genes (8): MMP12 MMP13 MMP2 MMP28 MMP3 MMP7 MMP8 MMP9
Column: jin-2025-0017-0001-547814.nxml-Table_3-Proteases

Genes (7): SERPINE2 SERPINF1 TIMP1 TIMP2 TIMP3 TIMP4 WFDC2
Column: jin-2025-0017-0001-547814.nxml-Table_4-Antiprotease

Paper: PMC12503738
